Gene lists read by software from the paper's tables and supplementary files (Rummagene). Names were converted to human gene symbols, whatever the organism studied; row order is not kept.

Genes (36): AARD, CFAP46, CIMIP2A, DEUP1, DNAAF1, DRC10, EFCAB6, ESPL1, ESX1, FAM24A, FSCB, HDGFL1, HMGB4, IZUMO4, LIN28A, LIN28B, MEX3D, MORN5, PABPC3, PPIL6, PPM1G, PRR27, SPACA3, SPATA21, SPATA24, TBL2, TEKT1, TEKT2, TEX30, TMEM191C, TTK, TTLL10, ULK4, WBP2NL, ZCCHC13, ZMYND10
Column: dmaf023.nxml-Table_4-Gene

Paper: PMC12766463
